Paper: PMC9041804 (part 1 of 2)
Source: Rummagene, which extracts columns of genes from supplementary tables. Genes are given as human symbols even where the study used another organism, and not in the table's order.

Column: pone.0263171.s008.xlsx-Sheet1-Unnamed_4
Caption: identifying fewer number of genes (Table 6). More details are shown in S3 Fig, **S5**  Genes sorted by SDBE algorithm in descending order (Pre_SDBE).(XLSX)  Click here for additional data file
Genes (7): EMP2 GLP2R MMP11 ESM1 MSTO1 APOBEC3C SEMA3F

Column: pone.0263171.s008.xlsx-Sheet1-Unnamed_5
Caption: identifying fewer number of genes (Table 6). More details are shown in S3 Fig, **S5**  Genes sorted by SDBE algorithm in descending order (Pre_SDBE).(XLSX)  Click here for additional data file
Genes (17): GMNN MSTO1 PAMR1 COLEC10 PGAP4 SPRY2 S1PR1 GLP2R ANGPTL6 CCT3 FLAD1 UBE2Q1 RGCC CPSF4 SEMA3F ABCA8 ESM1

Column: pone.0263171.s008.xlsx-Sheet1-Unnamed_6
Caption: identifying fewer number of genes (Table 6). More details are shown in S3 Fig, **S5**  Genes sorted by SDBE algorithm in descending order (Pre_SDBE).(XLSX)  Click here for additional data file
Genes (33): FCN2 UBE2Q1 RGCC SPRY2 FEN1 GMNN MSTO1 GUCA2B HPN ADH1C HOXC6 GABRD NR2C2AP FLAD1 ECSCR ARHGAP31 TMEM120B AGER CAVIN2 CCT3 PGAP4 SMG9 ABCA8 MXD3 ANGPTL6 CA7 PYGO2 AP5Z1 LRRC14 BEST4 CPSF4 PAMR1 RSPO1

Column: pone.0263171.s008.xlsx-Sheet1-Unnamed_7
Caption: identifying fewer number of genes (Table 6). More details are shown in S3 Fig, **S5**  Genes sorted by SDBE algorithm in descending order (Pre_SDBE).(XLSX)  Click here for additional data file
Genes (33): MXD3 CPSF4 PRCC ECSCR HOXC6 ANGPTL6 DDX41 EDNRB KIF2C RACGAP1 DLX2 TMEM120B GGCT PGAP4 BEST4 EZH2 ABCA8 ADAMTS5 PAMR1 FLAD1 APLN STARD8 ITM2A ADH1C SPRY2 EPHA10 ACVRL1 MSTO1 UBE2Q1 CCT3 SFTPC SAPCD2 GABRD

Column: pone.0263171.s008.xlsx-Sheet1-Unnamed_8
Caption: identifying fewer number of genes (Table 6). More details are shown in S3 Fig, **S5**  Genes sorted by SDBE algorithm in descending order (Pre_SDBE).(XLSX)  Click here for additional data file
Genes (41): EMCN ANGPTL6 DIPK2B CHL1 HOXC6 GDF2 VPS45 CCT3 FLAD1 PLVAP ITM2A CLEC3B CA4 SLC38A6 LURAP1 DLX1 TROAP MYOM1 PAICS CEP131 TRIP13 MSTO1 CD300LG MAMDC2 ARHGEF26 MXD3 SLC45A2 SFTPC SKA3 UBE2Q1 TNNC1 PRCC IL6R DDX41 FEN1 NR2C2AP SAPCD2 UBE2T EPHA10 COLEC10 GMNN

Column: pone.0263171.s008.xlsx-Sheet1-Unnamed_9
Caption: identifying fewer number of genes (Table 6). More details are shown in S3 Fig, **S5**  Genes sorted by SDBE algorithm in descending order (Pre_SDBE).(XLSX)  Click here for additional data file
Genes (37): SFTPC ARHGAP20 UGT1A8 DLX2 FEN1 TMEM120B GPIHBP1 CDKN3 SAPCD2 IL6R COLEC10 NR2C2AP KIF2C TRIP13 FLVCR1 PRCC ANGPTL6 CDK1 SMG9 NKX2-3 CLEC3B EPHA10 EZH2 CPSF3 STARD8 CCT3 NKAPL KRT80 LMOD1 GDF2 CHL1 DDX41 DIPK2B MATN2 ECSCR FLAD1 UBE2T

Column: pone.0263171.s008.xlsx-Sheet1-Unnamed_10
Caption: identifying fewer number of genes (Table 6). More details are shown in S3 Fig, **S5**  Genes sorted by SDBE algorithm in descending order (Pre_SDBE).(XLSX)  Click here for additional data file
Genes (40): CLEC4M TSHZ2 CA4 CDK5RAP1 S1PR1 FEN1 GPIHBP1 ANGPT1 MME MATN2 NKAPL ARHGEF26 SLC38A6 GABRD MSTO1 RAB17 COLEC10 STAB2 TTC28 CA1 COL10A1 MCEMP1 LRRC14 ETV4 UGT1A8 FCN2 TEK CDK1 TMEM120B MXD3 RACGAP1 TRIP13 MCF2 CLEC3B SLC45A2 APLN KRT80 CPSF3 MARCKSL1 PIK3C2G

Column: pone.0263171.s008.xlsx-Sheet1-Unnamed_11
Caption: identifying fewer number of genes (Table 6). More details are shown in S3 Fig, **S5**  Genes sorted by SDBE algorithm in descending order (Pre_SDBE).(XLSX)  Click here for additional data file
Genes (40): TROAP PSMD4 UBE2T LMOD1 ANGPTL6 DIPK2B FCN2 GSTM3 SFTPC KIF2C LIFR SCARA3 MYOM1 FEN1 DDX49 SAPCD2 ETV4 PRC1 SMG9 CLEC3B TMEM220 NKX2-3 DLX1 TMEM120B AKAP19 FMO2 GPRC5B SIM2 GMNN SCGN MCEMP1 CLIC5 CA1 CLEC4M PPOX CCT3 C8orf33 FLAD1 RAB17 DDX41

Column: pone.0263171.s008.xlsx-Sheet1-Unnamed_12
Caption: identifying fewer number of genes (Table 6). More details are shown in S3 Fig, **S5**  Genes sorted by SDBE algorithm in descending order (Pre_SDBE).(XLSX)  Click here for additional data file
Genes (42): EMCN VPS45 LIFR ARHGEF26 CPSF4 RTKN2 SIM2 SCGN AKAP19 GDF2 SKA3 CCT3 FEN1 AOX1 TMLHE UBE2T FAM107A MSTO1 MXD3 MCEMP1 ANGPTL6 ITIH5 FAM13A SLC38A6 TMEM72 EDNRB JAM2 DDX49 GPIHBP1 PSMD4 MARCKSL1 KIF2C COLEC10 GMNN SCARA3 NKAPL TSHZ2 GPRC5B MME OTOP2 APLN HOXC4

Column: pone.0263171.s008.xlsx-Sheet1-Unnamed_13
Caption: identifying fewer number of genes (Table 6). More details are shown in S3 Fig, **S5**  Genes sorted by SDBE algorithm in descending order (Pre_SDBE).(XLSX)  Click here for additional data file
Genes (43): CDC14B SLC19A1 SLC38A6 COLEC10 PAICS EDNRB PYGO2 TRIP13 GMNN TMEM120B GPM6A OTOP2 SKA3 EPOP MCF2 CCT3 DIPK2B HFE LRFN1 SRPK1 UGP2 NYNRIN LRRC14 ABCA10 PAMR1 MATN2 ANGPTL6 APLN GCNT4 SPC24 VPS45 BTNL9 FEN1 HJURP CPSF4 SFTPC DDX49 TMEM72 CLEC3B GSTM3 FLVCR1 MME DLX1

Column: pone.0263171.s008.xlsx-Sheet1-Unnamed_14
Caption: identifying fewer number of genes (Table 6). More details are shown in S3 Fig, **S5**  Genes sorted by SDBE algorithm in descending order (Pre_SDBE).(XLSX)  Click here for additional data file
Genes (45): NKAPL EPOP UGP2 SMG9 COLEC10 CAV1 GCNT4 ARHGEF26 ARHGAP20 GMNN SLC25A34 GPIHBP1 TROAP SLC38A6 SAPCD2 PRCC RS1 DDX49 FMO2 UBE2T ARHGEF39 FEN1 CLIC5 CDK5RAP1 CLEC3B MAMDC2 AGER PSMD4 APLN DDX41 GABRD CDKN3 KIF2C RAB17 CPSF3 BTNL9 PYGO2 C8orf88 PIK3C2G AJUBA FCN2 TNNC1 SCN4B DIPK2B TMEM120B

Column: pone.0263171.s008.xlsx-Sheet1-Unnamed_15
Caption: identifying fewer number of genes (Table 6). More details are shown in S3 Fig, **S5**  Genes sorted by SDBE algorithm in descending order (Pre_SDBE).(XLSX)  Click here for additional data file
Genes (41): CGREF1 SCARA5 AJUBA ANGPTL6 GDF2 PLPP3 CPSF4 PRCC HFE SLC30A10 DLX2 STARD8 SPC24 GMNN TSLP SMG9 GCNT4 PSMD4 EDNRB MXD3 VPS45 ECSCR MYBL2 GFRA2 SLC25A22 TEDC2 SIM2 ARHGAP20 UBE2T FHL1 DLX1 OIT3 DCTN2 SLC25A34 APLN ITM2A CCT3 KIF2C COLEC10 ANGPT1 S1PR1

Column: pone.0263171.s008.xlsx-Sheet1-Unnamed_16
Caption: identifying fewer number of genes (Table 6). More details are shown in S3 Fig, **S5**  Genes sorted by SDBE algorithm in descending order (Pre_SDBE).(XLSX)  Click here for additional data file
Genes (42): SMG9 GPAA1 NEK2 MXD3 OXTR COLEC10 SLC38A6 TSLP GFRA2 EFNB1 MCF2 CPSF3 TSHZ2 ARHGAP20 RGCC DIPK2B GMNN RAB17 SLC30A10 DDX41 UBE2Q1 KIF2C GPRC5B WNT2 SLC45A2 MYBL2 GCNT4 LDB2 HJURP STAB2 OIT3 PAICS APLN CLEC4M DCTN2 CLIC5 GGCT CDC14B FHL1 RAMP2 FLAD1 C8orf33

Column: pone.0263171.s008.xlsx-Sheet1-Unnamed_17
Caption: identifying fewer number of genes (Table 6). More details are shown in S3 Fig, **S5**  Genes sorted by SDBE algorithm in descending order (Pre_SDBE).(XLSX)  Click here for additional data file
Genes (41): TMLHE MME EZH2 SIM2 COLEC10 TMEM120B ANGPT1 LRRC14 GPRC5B CDH3 KIF2C FLAD1 SPAAR GABRD ARHGAP20 ADAMTS8 STARD8 ITIH5 UBE2Q1 GDF2 FAM107A TEDC2 COL10A1 PPOX HOXC6 SPC24 GLTP CPSF4 EPHA10 AP5Z1 WNT2 GCNT4 SLC38A6 UBE2T CLIC5 ARHGEF39 ACVRL1 SKA3 SMG9 CCT3 ECSCR

Column: pone.0263171.s008.xlsx-Sheet1-Unnamed_18
Caption: identifying fewer number of genes (Table 6). More details are shown in S3 Fig, **S5**  Genes sorted by SDBE algorithm in descending order (Pre_SDBE).(XLSX)  Click here for additional data file
Genes (43): UBE2Q1 SCN4B ANGPTL6 PLAC9 SLC38A6 AOX1 GGCT PRCC NKAPL SPC24 APLN CDK5RAP1 RGCC PPOX CDH3 EZH2 MCEMP1 LDB2 PSMD4 SCARA5 UBE2T PRC1 SAPCD2 ENC1 FLAD1 SMG9 TROAP CLEC4M STAB2 RSPO1 CCT3 MAMDC2 MYBL2 GLTP SLC25A22 GPRC5B GMNN ARHGEF39 AHCYL2 TTC28 ADAMTS8 GDF2 CEP131

Column: pone.0263171.s008.xlsx-Sheet1-Unnamed_19
Caption: identifying fewer number of genes (Table 6). More details are shown in S3 Fig, **S5**  Genes sorted by SDBE algorithm in descending order (Pre_SDBE).(XLSX)  Click here for additional data file
Genes (42): LMOD1 PLVAP CAV2 KIF2C UBE2T FIRRM SMG9 GGCT GCNT4 TMT1A LIMS2 VPS45 ADAMTS5 RGCC HOXC4 COLEC10 PKIB GPAA1 AHCYL2 PLPP3 GPM6A GABRD STAB2 FMO2 LRFN1 APLN NECAB1 SLC38A6 DLX1 ITIH5 INMT UBE2Q1 ENC1 CLIC5 CEP131 RSPO1 FEN1 MARCKSL1 C8orf33 FLVCR1 PSMD4 EFNB1

Column: pone.0263171.s008.xlsx-Sheet1-Unnamed_20
Caption: identifying fewer number of genes (Table 6). More details are shown in S3 Fig, **S5**  Genes sorted by SDBE algorithm in descending order (Pre_SDBE).(XLSX)  Click here for additional data file
Genes (41): LDB2 CEP131 SCARA3 MYZAP UBE2Q1 HOXC4 EDNRB FLAD1 FEN1 EMCN PRR36 HFE AP5Z1 PKIB DLX2 OXTR ANGPTL6 TMEM236 MCEMP1 TRIB3 CDK1 MSTO1 DCTN2 CACHD1 PALMD SMG9 NKAPL TROAP PRC1 LIMS2 GDF2 TMT1A SERTM1 MXD3 DDX41 CDKN3 SBK1 CA4 AOC3 CPSF4 TMLHE

Column: pone.0263171.s008.xlsx-Sheet1-Unnamed_21
Caption: identifying fewer number of genes (Table 6). More details are shown in S3 Fig, **S5**  Genes sorted by SDBE algorithm in descending order (Pre_SDBE).(XLSX)  Click here for additional data file
Genes (38): ITIH5 TEK MYBL2 PPAT CD300LG OXTR AQP8 LYVE1 FLVCR1 KIF2C TMEM120B COLEC10 RACGAP1 NFE2L3 C8orf33 NKAPL ITM2A HFE TMEM236 MXD3 FLAD1 PPOX PRCC CPSF3 SLC45A2 GPD1 LIMS2 GPIHBP1 TRIP13 SERTM1 SKA3 NYNRIN INMT CEP131 PLK1 AOX1 TRIB3 SLC38A6

Column: pone.0263171.s008.xlsx-Sheet1-Unnamed_22
Caption: identifying fewer number of genes (Table 6). More details are shown in S3 Fig, **S5**  Genes sorted by SDBE algorithm in descending order (Pre_SDBE).(XLSX)  Click here for additional data file
Genes (43): CEP131 AQP8 BTNL9 FLAD1 TRIP13 CDK1 DLX1 HJURP ADAMTS5 SCARA5 FEN1 SIM2 MXD3 HOXC6 DCTN2 ANGPTL6 DDX41 FIRRM TEDC2 SMG9 PPAT PPOX PRCC CPSF3 RTKN2 PALMD SCARA3 ACVRL1 LURAP1 ADAMTS8 MAMDC2 GDF2 GMNN TMEM253 CD300LG GPD1 HFE OIT3 SBK1 UBE2T NFE2L3 CAV1 GCNT2

Column: pone.0263171.s008.xlsx-Sheet1-Unnamed_23
Caption: identifying fewer number of genes (Table 6). More details are shown in S3 Fig, **S5**  Genes sorted by SDBE algorithm in descending order (Pre_SDBE).(XLSX)  Click here for additional data file
Genes (48): NR2C2AP FLVCR1 FXYD1 PALMD SIM2 GRAMD2B TEDC2 CDK5RAP1 LURAP1 AOC3 C8orf33 PPAT CPSF4 ARHGEF39 AOX1 MME ARHGAP31 UBE2T SCARA5 HJURP HPN CEP131 GCNT2 CEMIP DIPK2B CAV2 TRIP13 RAB17 PSMD4 FCN2 SPAAR TMEM253 CCT3 LRRC14 CLEC4M GDF2 ANGPT1 UBE2Q1 GMNN TMEM120B VPS45 SLC25A22 OIT3 ARHGEF26 INMT SCARA3 SBK1 PRCC

Column: pone.0263171.s008.xlsx-Sheet1-Unnamed_24
Caption: identifying fewer number of genes (Table 6). More details are shown in S3 Fig, **S5**  Genes sorted by SDBE algorithm in descending order (Pre_SDBE).(XLSX)  Click here for additional data file
Genes (44): TMEM220 ARHGEF26 DIPK2B TMEM120B ADAMTS8 HPSE2 SVEP1 GRAMD2B ACVRL1 CAV1 EMCN MARCKSL1 GPRC5B SPC24 VPS45 PRCC GDF2 FEN1 FXYD1 RACGAP1 MSTO1 LMOD1 PRC1 FCN2 CEMIP TMLHE RAMP2 GABRD GPD1 RAB17 AP5Z1 SLC39A8 PRR36 MXD3 GSTM3 OIT3 CLEC4M NR5A2 MCF2 ADAMTS5 C8orf33 CHL1 CDK1 CDK5RAP1

Column: pone.0263171.s008.xlsx-Sheet1-Unnamed_25
Caption: identifying fewer number of genes (Table 6). More details are shown in S3 Fig, **S5**  Genes sorted by SDBE algorithm in descending order (Pre_SDBE).(XLSX)  Click here for additional data file
Genes (45): FAM13A LIFR PIK3C2G LYVE1 PYGO2 MAMDC2 NR5A2 LURAP1 ARHGEF26 FXYD1 NR2C2AP DDX41 DCTN2 EPHA10 SLC19A1 ARHGEF39 MTHFD1L STARD8 FCN2 PRC1 UBE2T FAM107A FHL1 AGER STAB2 PRCC LRRC14 FLVCR1 GPAA1 HPSE2 EFNB1 OXTR MXD3 UBE2Q1 SLC51B TMEM120B KIF2C NKX2-3 LDB2 INMT TEK OIT3 PPOX CDK1 SLC25A22

Column: pone.0263171.s008.xlsx-Sheet1-Unnamed_26
Caption: identifying fewer number of genes (Table 6). More details are shown in S3 Fig, **S5**  Genes sorted by SDBE algorithm in descending order (Pre_SDBE).(XLSX)  Click here for additional data file
Genes (47): UBE2T CAVIN2 CGREF1 CEP131 LIFR UBE2Q1 SLC39A8 CDKN3 TEK DCTN2 PLVAP ANGPTL6 RAMP2 CA7 NECAB1 PLAC9 LRFN1 ABCA10 SPC24 MYBL2 FAM13A SLC51B MTHFD1L NR2C2AP SIM2 GPAA1 OIT3 KIF2C RACGAP1 MCF2 MYZAP SCARA3 PYGO2 PPOX TRIP13 EZH2 LIMS2 GUCA2B FCN2 ITIH5 C8orf88 SCN4B LURAP1 CDK1 SMG9 GABRD GGCT

Column: pone.0263171.s008.xlsx-Sheet1-Unnamed_27
Caption: identifying fewer number of genes (Table 6). More details are shown in S3 Fig, **S5**  Genes sorted by SDBE algorithm in descending order (Pre_SDBE).(XLSX)  Click here for additional data file
Genes (38): ARHGAP20 TSHZ2 HJURP GABRD CDK5RAP1 PIK3C2G AOC3 CDKN3 DDX49 KIF2C TSLP UBE2T NKAPL SLC25A22 SLC25A23 NECAB1 VPS45 CDK1 AQP4 DIPK2B INMT UBE2Q1 CPSF3 DCTN2 SPAAR ARHGEF39 TMIGD1 SPC24 PSMD4 GPRC5B SLC38A6 AGER FLVCR1 RSPO1 PLK1 SCN4B MARCKSL1 HPN

Column: pone.0263171.s008.xlsx-Sheet1-Unnamed_28
Caption: identifying fewer number of genes (Table 6). More details are shown in S3 Fig, **S5**  Genes sorted by SDBE algorithm in descending order (Pre_SDBE).(XLSX)  Click here for additional data file
Genes (40): CDKN3 CPSF3 MCF2 GABRD CHGA DLX1 FAM13A FLVCR1 CLEC4M DDX49 STAB2 CPSF4 SLC38A6 CDC14B C8orf33 GPAA1 TSLP PAICS NECAB1 PLPP3 PYGO2 DLX2 PLK1 RACGAP1 PSMD4 NKAPL SPAAR ARHGEF39 CCT3 ARHGAP31 SBK1 NKX2-3 SCARA3 SRPK1 TRIP13 TTC28 IQGAP3 LIFR GMNN RAMP2

Column: pone.0263171.s008.xlsx-Sheet1-Unnamed_29
Caption: identifying fewer number of genes (Table 6). More details are shown in S3 Fig, **S5**  Genes sorted by SDBE algorithm in descending order (Pre_SDBE).(XLSX)  Click here for additional data file
Genes (41): CDK5RAP1 OIT3 SLC25A23 C8orf33 GABRD C8orf88 PPOX DLX2 PLAC9 CDKN3 DDX41 DIPK2B RACGAP1 SPAAR ARHGEF39 ARHGAP31 CAV2 TMIGD1 ANGPT1 SCN4B PYGO2 GPM6A BTNL9 SCARA3 RAMP2 LRFN1 SLC38A6 NEK2 FEN1 LRRC14 EPHA10 PRC1 AQP4 CAV1 GPAA1 SLC45A2 PRCC AP5Z1 RAB17 DLX1 ITIH5

Column: pone.0263171.s008.xlsx-Sheet1-Unnamed_30
Caption: identifying fewer number of genes (Table 6). More details are shown in S3 Fig, **S5**  Genes sorted by SDBE algorithm in descending order (Pre_SDBE).(XLSX)  Click here for additional data file
Genes (43): NKAPL CDK1 NECAB1 DDX49 ACVRL1 PSMD4 PLPP3 GSTM3 BTNL9 SERTM1 TRIP13 GCNT4 VPS45 SRPK1 CDK5RAP1 CLIC5 GABRD PYGO2 AGER PRC1 AQP4 GPAA1 PRCC EFNB1 SIM2 SLC51B BEST4 C8orf33 CDKN3 SFTPC CA7 DCTN2 FMO2 AOX1 COL10A1 GPD1 GUCA2B CPSF3 FLVCR1 STAB2 C8orf88 CEP131 SLC25A22

Column: pone.0263171.s008.xlsx-Sheet1-Unnamed_31
Caption: identifying fewer number of genes (Table 6). More details are shown in S3 Fig, **S5**  Genes sorted by SDBE algorithm in descending order (Pre_SDBE).(XLSX)  Click here for additional data file
Genes (40): UBE2T EMCN COLEC10 HFE STAB2 PRC1 CAVIN2 TSLP ARHGEF39 MCF2 TROAP LDB2 CA4 PRR36 APLN C8orf88 EFNB1 CLEC4M NKAPL SLC39A8 ADH1C CDK5RAP1 BEST4 TEK CPSF3 GDF2 PALMD NR2C2AP FEN1 OIT3 LMOD1 GUCA2B C8orf33 TRIP13 IQGAP3 TNNC1 PYGO2 LIMS2 ANGPT1 PSMD4

Column: pone.0263171.s008.xlsx-Sheet1-Unnamed_32
Caption: identifying fewer number of genes (Table 6). More details are shown in S3 Fig, **S5**  Genes sorted by SDBE algorithm in descending order (Pre_SDBE).(XLSX)  Click here for additional data file
Genes (34): MARCKSL1 LIFR GSTM3 IL6R UBE2Q1 PPAT GDF2 NKAPL GGCT FEN1 S1PR1 SPC24 LURAP1 CA4 CHL1 ADH1C SMG9 ANGPT1 APLN NEK2 CDK1 C8orf33 DDX49 CLEC4M SBK1 IQGAP3 TMLHE DIPK2B GPAA1 PLPP3 FHL1 TMEM120B NR2C2AP RTKN2

Column: pone.0263171.s008.xlsx-Sheet1-Unnamed_33
Caption: identifying fewer number of genes (Table 6). More details are shown in S3 Fig, **S5**  Genes sorted by SDBE algorithm in descending order (Pre_SDBE).(XLSX)  Click here for additional data file
Genes (43): CAV1 PRC1 COLEC10 KRT80 TEDC2 FLAD1 LYVE1 TRIP13 SLC38A6 AP5Z1 EMCN SLC45A2 HFE PLK1 FAM13A FAM107A ANGPT1 C8orf33 SCN4B FLVCR1 GPRC5B DDX41 HPN DDX49 JAM2 CLEC4M CGREF1 AOC3 PRCC UBE2T CDKN3 DIPK2B PLVAP UBE2Q1 CLIC5 CDK5RAP1 ABCA10 LRRC14 GCNT4 NKX2-3 MYOM1 GDF2 IL6R

Column: pone.0263171.s008.xlsx-Sheet1-Unnamed_34
Caption: identifying fewer number of genes (Table 6). More details are shown in S3 Fig, **S5**  Genes sorted by SDBE algorithm in descending order (Pre_SDBE).(XLSX)  Click here for additional data file
Genes (46): TMLHE PYGO2 GPD1 RAMP2 ETV4 C8orf88 CDKN3 ANGPTL6 PSMD4 CCT3 KRT80 FAM107A SLC25A22 C8orf33 STAB2 TRIP13 PRR36 HOXC4 OIT3 MME FLVCR1 PLPP3 UGT1A8 PRC1 INMT CDK1 RAB17 PPOX RS1 FIRRM ADAMTS5 DDX49 MYZAP UBE2Q1 SCARA3 CEP131 PLVAP LRRC14 LYVE1 SKA3 LRFN1 OXTR CPSF4 MATN2 AQP4 SMG9

Column: pone.0263171.s008.xlsx-Sheet1-Unnamed_35
Caption: identifying fewer number of genes (Table 6). More details are shown in S3 Fig, **S5**  Genes sorted by SDBE algorithm in descending order (Pre_SDBE).(XLSX)  Click here for additional data file
Genes (41): PRCC NKAPL COLEC10 CA1 MYOM1 ARHGEF39 RSPO1 JAM2 PSMD4 CLEC4M GPM6A SKA3 MCF2 SCGN CPSF4 VPS45 NR2C2AP TMEM120B GDF2 MCEMP1 TRIP13 ADAMTS8 PRC1 APLN SPC24 UGT1A8 C8orf88 CAV1 CDKN3 NYNRIN HPN ETV4 CAV2 PPAT ARHGAP31 TNNC1 RACGAP1 CDK1 EFNB1 SLC25A22 DCTN2

Column: pone.0263171.s008.xlsx-Sheet1-Unnamed_36
Caption: identifying fewer number of genes (Table 6). More details are shown in S3 Fig, **S5**  Genes sorted by SDBE algorithm in descending order (Pre_SDBE).(XLSX)  Click here for additional data file
Genes (42): CLEC4M SCGN VPS45 FLVCR1 MYZAP AKAP19 EDNRB CPSF3 FIRRM MARCKSL1 DDX49 SIM2 EMCN DCTN2 TMLHE TSHZ2 LRRC14 MAMDC2 AP5Z1 MYOM1 LRFN1 EPHA10 JAM2 OIT3 UBE2T ADAMTS8 OTOP2 PSMD4 PIK3C2G GPAA1 TRIP13 GPD1 PRCC GSTM3 GMNN AOX1 RACGAP1 CA1 CDK1 GCNT4 MYBL2 STAB2

Column: pone.0263171.s008.xlsx-Sheet1-Unnamed_37
Caption: identifying fewer number of genes (Table 6). More details are shown in S3 Fig, **S5**  Genes sorted by SDBE algorithm in descending order (Pre_SDBE).(XLSX)  Click here for additional data file
Genes (44): SERTM1 OXTR RTKN2 AKAP19 AP5Z1 TMEM72 SLC45A2 AOC3 C8orf33 SPC24 TROAP TEDC2 STAB2 TMLHE OTOP2 UBE2Q1 SVEP1 PLAC9 RAB17 PIK3C2G ITM2A FIRRM FCN2 EFNB1 TTC28 TRIP13 CAVIN2 CPSF3 DDX49 OIT3 DLX1 GABRD CPSF4 ACVRL1 HFE CDK5RAP1 EZH2 CACHD1 EPOP CD300LG PLVAP FLAD1 MXD3 DDX41

Column: pone.0263171.s008.xlsx-Sheet1-Unnamed_38
Caption: identifying fewer number of genes (Table 6). More details are shown in S3 Fig, **S5**  Genes sorted by SDBE algorithm in descending order (Pre_SDBE).(XLSX)  Click here for additional data file
Genes (43): MCF2 FHL1 SLC19A1 CEP131 GSTM3 CACHD1 PAMR1 DCTN2 EZH2 DDX41 PPOX CCT3 CDC14B UGP2 RACGAP1 ECSCR CDKN3 LIMS2 EPOP GPAA1 FLVCR1 COLEC10 VPS45 FIRRM GCNT4 GPRC5B CLEC4M DDX49 PSMD4 SVEP1 ITM2A FCN2 FXYD1 AOC3 TMEM72 EFNB1 MARCKSL1 AJUBA HJURP STAB2 PYGO2 DLX2 ANGPTL6

Column: pone.0263171.s008.xlsx-Sheet1-Unnamed_39
Caption: identifying fewer number of genes (Table 6). More details are shown in S3 Fig, **S5**  Genes sorted by SDBE algorithm in descending order (Pre_SDBE).(XLSX)  Click here for additional data file
Genes (47): PPOX NKAPL AJUBA PLK1 AOX1 TRIP13 DDX49 DDX41 GFRA2 MATN2 BTNL9 PIK3C2G NEK2 ADAMTS8 KIF2C SLC38A6 TEK FAM107A PLVAP PRR36 EZH2 CLEC4M C8orf33 CDKN3 OIT3 RTKN2 MXD3 TMEM120B UBE2T GPD1 UBE2Q1 MYOM1 NR2C2AP TMEM220 HOXC4 DLX2 SLC25A34 FCN2 FLVCR1 UGP2 SLC45A2 VPS45 HJURP PSMD4 APLN DCTN2 PPAT

Column: pone.0263171.s008.xlsx-Sheet1-Unnamed_40
Caption: identifying fewer number of genes (Table 6). More details are shown in S3 Fig, **S5**  Genes sorted by SDBE algorithm in descending order (Pre_SDBE).(XLSX)  Click here for additional data file
Genes (44): HOXC6 SLC45A2 NECAB1 GDF2 ITIH5 PLPP3 SPC24 VPS45 PSMD4 CEP131 WNT2 CGREF1 CLEC4M LDB2 TROAP CDK1 SLC38A6 NYNRIN SBK1 SPAAR RACGAP1 GFRA2 CPSF3 FCN2 NR2C2AP SLC25A34 TSLP PLK1 PRC1 PRCC JAM2 PPOX MXD3 PYGO2 LIMS2 UBE2T TEDC2 FLVCR1 CAV1 CAV2 SLC30A10 IQGAP3 SERTM1 EDNRB

Column: pone.0263171.s008.xlsx-Sheet1-Unnamed_41
Caption: identifying fewer number of genes (Table 6). More details are shown in S3 Fig, **S5**  Genes sorted by SDBE algorithm in descending order (Pre_SDBE).(XLSX)  Click here for additional data file
Genes (42): SLC30A10 SPC24 WNT2 GMNN FEN1 RAMP2 PPOX LIMS2 SERTM1 VPS45 INMT CDH3 MCF2 FMO2 CDK1 UBE2Q1 FCN2 UBE2T PALMD RACGAP1 ABCA10 TMEM220 OIT3 GDF2 PRC1 SMG9 SLC19A1 HOXC4 RAB17 AP5Z1 SLC39A8 ANGPT1 LYVE1 EZH2 CGREF1 SPAAR CD300LG GSTM3 GABRD COLEC10 STAB2 NR2C2AP

Column: pone.0263171.s008.xlsx-Sheet1-Unnamed_42
Caption: identifying fewer number of genes (Table 6). More details are shown in S3 Fig, **S5**  Genes sorted by SDBE algorithm in descending order (Pre_SDBE).(XLSX)  Click here for additional data file
Genes (45): CDKN3 PRR36 CA4 DCTN2 CDH3 SLC39A8 TMLHE SRPK1 SBK1 NYNRIN CGREF1 CLEC4M CEP131 CDK5RAP1 SLC25A22 ENC1 LMOD1 SPC24 AP5Z1 GGCT GLTP ADAMTS8 SCN4B SMG9 CPSF3 VPS45 AGER NECAB1 NKX2-3 NR2C2AP STAB2 FAM107A ABCA10 SKA3 KIF2C ARHGEF39 CDC14B LRRC14 CDK1 SVEP1 GPAA1 FCN2 FLVCR1 ABCA8 PRC1

Column: pone.0263171.s008.xlsx-Sheet1-Unnamed_43
Caption: identifying fewer number of genes (Table 6). More details are shown in S3 Fig, **S5**  Genes sorted by SDBE algorithm in descending order (Pre_SDBE).(XLSX)  Click here for additional data file
Genes (39): FCN2 AHCYL2 AQP4 GLTP TMT1A CACHD1 SBK1 FXYD1 NECAB1 CDKN3 CPSF3 SLC39A8 GPAA1 DDX49 ABCA8 CAV1 GPIHBP1 IQGAP3 C8orf33 SLC19A1 PRR36 SLC45A2 JAM2 AOX1 MARCKSL1 CAVIN2 ENC1 MME GABRD ARHGEF39 STAB2 SLC38A6 CGREF1 PLVAP AP5Z1 VPS45 PLK1 SPC24 SCARA5

Column: pone.0263171.s008.xlsx-Sheet1-Unnamed_44
Caption: identifying fewer number of genes (Table 6). More details are shown in S3 Fig, **S5**  Genes sorted by SDBE algorithm in descending order (Pre_SDBE).(XLSX)  Click here for additional data file
Genes (40): BTNL9 NEK2 AHCYL2 CACHD1 TMT1A ECSCR TRIB3 CDKN3 TRIP13 EPHA10 PLK1 PRCC DDX49 RACGAP1 LRRC14 PYGO2 NR2C2AP LYVE1 DIPK2B AP5Z1 LURAP1 FHL1 GABRD PKIB PRR36 HOXC4 PLAC9 GDF2 AOX1 GMNN RTKN2 PLVAP FXYD1 GPAA1 HPN ADAMTS5 UBE2T CDK1 TMEM220 GCNT4

Column: pone.0263171.s008.xlsx-Sheet1-Unnamed_45
Caption: identifying fewer number of genes (Table 6). More details are shown in S3 Fig, **S5**  Genes sorted by SDBE algorithm in descending order (Pre_SDBE).(XLSX)  Click here for additional data file
Genes (40): PYGO2 IQGAP3 DDX49 NKX2-3 CAV2 CLEC4M PIK3C2G OIT3 RTKN2 ARHGEF39 PRC1 CAV1 PKIB ANGPT1 CPSF3 CHL1 TRIB3 CA4 NR2C2AP FLVCR1 MSTO1 NFE2L3 GPAA1 TEK TMEM236 SERTM1 GPRC5B DDX41 LRFN1 TMEM120B ARHGAP31 LURAP1 TMLHE UBE2T HPN GSTM3 PPOX CDK1 ANGPTL6 INMT

Column: pone.0263171.s008.xlsx-Sheet1-Unnamed_46
Caption: identifying fewer number of genes (Table 6). More details are shown in S3 Fig, **S5**  Genes sorted by SDBE algorithm in descending order (Pre_SDBE).(XLSX)  Click here for additional data file
Genes (40): NFE2L3 DIPK2B DCTN2 CDKN3 LRRC14 RTKN2 PLAC9 TMEM236 AP5Z1 AQP4 TEDC2 SVEP1 PAICS NKX2-3 TROAP TMEM120B CDC14B CDK5RAP1 ITM2A ANGPTL6 GCNT2 DDX41 FEN1 SLC38A6 AQP8 FXYD1 ADAMTS5 PYGO2 MARCKSL1 GPAA1 GABRD TSLP MYBL2 C8orf33 C8orf88 NECAB1 FLVCR1 GGCT LRFN1 CPSF3

Column: pone.0263171.s008.xlsx-Sheet1-Unnamed_47
Caption: identifying fewer number of genes (Table 6). More details are shown in S3 Fig, **S5**  Genes sorted by SDBE algorithm in descending order (Pre_SDBE).(XLSX)  Click here for additional data file
Genes (43): SLC19A1 GDF2 CEMIP CDK5RAP1 TROAP TRIP13 EPHA10 CPSF3 AOC3 STAB2 TMEM253 FEN1 FXYD1 RSPO1 CAV1 EFNB1 RACGAP1 EZH2 HPN KIF2C GABRD LDB2 ACVRL1 PYGO2 HOXC4 UBE2T AQP8 PLVAP ARHGAP31 AGER ARHGEF39 AP5Z1 GPD1 GCNT2 CACHD1 PRC1 HOXC6 NKAPL CLEC4M CGREF1 FLVCR1 VPS45 CEP131

Column: pone.0263171.s008.xlsx-Sheet1-Unnamed_48
Caption: identifying fewer number of genes (Table 6). More details are shown in S3 Fig, **S5**  Genes sorted by SDBE algorithm in descending order (Pre_SDBE).(XLSX)  Click here for additional data file
Genes (45): PLVAP CLIC5 SKA3 CPSF4 HJURP CEMIP MYBL2 GABRD HPSE2 FEN1 LRRC14 EZH2 VPS45 PLAC9 SCARA3 CEP131 FLVCR1 CPSF3 UBE2T NR2C2AP DDX49 STARD8 CHL1 FCN2 ABCA10 GRAMD2B MARCKSL1 SCARA5 GPAA1 SRPK1 AP5Z1 RS1 SLC19A1 GDF2 TRIP13 PAICS COL10A1 SVEP1 GPRC5B C8orf88 CGREF1 MAMDC2 SLC25A22 TMEM253 CAV1

Column: pone.0263171.s008.xlsx-Sheet1-Unnamed_49
Caption: identifying fewer number of genes (Table 6). More details are shown in S3 Fig, **S5**  Genes sorted by SDBE algorithm in descending order (Pre_SDBE).(XLSX)  Click here for additional data file
Genes (46): GRAMD2B NR2C2AP JAM2 KIF2C LRRC14 FAM13A SRPK1 CDK1 SPC24 SIM2 HPN ARHGEF26 HJURP AQP4 PRC1 SLC19A1 SMG9 NEK2 SCARA5 DIPK2B TMEM220 C8orf33 LYVE1 TROAP SBK1 TMEM120B PIK3C2G FEN1 UBE2T FIRRM AP5Z1 NR5A2 GPM6A GABRD LMOD1 HPSE2 VPS45 AOX1 TNNC1 STAB2 CPSF3 EMCN RAB17 PLVAP MTHFD1L PYGO2
